Source: Rummagene, which extracts columns of genes from supplementary tables. Genes are given as human symbols even where the study used another organism, and not in the table's order.

Genes (24): MGA IGFBP1 PHAF1 CEP128 CRY2 AP3B2 MAEA NUTM1 LPP MIER2 TP63 PTPRM THSD1 CSNK1G1 ADCK1 GLI3 NFAT5 SULF1 RB1 SCAP CCDC73 FGFR3 CALCOCO1 SF1
Column: po-9-e2400779.nxml-TABLE_A1-Gene

Paper: PMC12122098
